Source: Rummagene, which extracts columns of genes from supplementary tables. Genes are given as human symbols even where the study used another organism, and not in the table's order.

Genes (89): NNAT, CBARP, MGAT3, SARM1, CABLES2, HEXIM2, TIMP2, B4GALT5, LRP3, KCTD13, NUDT10, CPNE7, ZNF554, AKAP10, FRMPD4, CBFA2T3, SLC35E4, KLF16, SLC7A4, CDIP1, KLHL26, GALR1, UBQLN2, ZFR2, NDUFAF5, AKAP1, RNF112, ZNF630, ACOT8, RSPH14, PNPLA3, GEMIN7, BLOC1S3, EPB41L1, HLF, ARMCX3, RAB3D, ARMCX1, RBFOX3, EPB41L3, KCNQ2, PALM, PIP5K1C, ZNF649, HNRNPL, KCTD2, DACT3, CRTC1, SLC12A5, OPA3, NECAB3, KLHL13, TLE5, SYNE4, VSIG10L, HROB, NLRP2, DRICH1, ASB12, PPP1R3F, SNAP25, SKA1, SLX9, ZNF711, CTSA, ADAMTS5, CNKSR2, ADISSP, ATP1A3, KCNG1, MEI1, MIEF1, SPATA2L, CFAP410, KIF3B, GSK3A, DNAJC28, TOM1L1, COX11, TTI1, MRM1, MAGEH1, SLITRK4, SS18L1, MSL3, SLC8A2, ZNF493, MAP3K14, CSNK2A1
Column: elife-70779-fig8-data2.xlsx-Raw_enrichment_results-Unnamed_1998
Caption: of the adjusted p-value of each term. See also Figure 8—source data 1 and **Figure 8—source data 2**  Enrichment results of the genes in the consensus module (colored ‘turquoise’)

Genes (88): FANCA, TJP3, USP51, FRMPD4, MMD, ZNF615, QPCTL, PPP1R37, ZNF778, USP27X, ZC4H2, DOC2A, CRHR1, WDR44, ZNF208, CIC, NUDT11, ADARB1, FTSJ1, ALKBH6, CDC25B, CSNK1G2, TMUB2, SUMO3, GPI, OSBP2, DIAPH2, MISP, ATCAY, GNA11, ISM1, MIEF1, CANT1, HRH3, SCRT2, SLC25A17, SLC47A1, SLC32A1, STRN4, PRPS2, HLF, SPIN3, EEF1A2, GID8, TMEM191C, ZNF556, KCNG2, GART, SPATA2L, SREBF2, PLPPR2, TSPOAP1, SUGP2, MAP1LC3A, HEMK2, EXOC3L2, RDH13, ACACA, KLHL34, ZSWIM3, USP22, BCR, CBX8, ZNF335, COX11, AFF2, FMNL1, MGRN1, TMEM200C, SPATA2, TMSB15A, EFNA2, VSTM2L, CDH22, CRTC1, ARMCX3, C20orf203, VPREB3, DCC, ZNF574, RINL, ATP9A, ARMC7, KPTN, HAS1, MACROD2, DLGAP4, SAMM50
Column: elife-70779-fig8-data2.xlsx-Raw_enrichment_results-Unnamed_1999
Caption: of the adjusted p-value of each term. See also Figure 8—source data 1 and **Figure 8—source data 2**  Enrichment results of the genes in the consensus module (colored ‘turquoise’)

Genes (88): CBX4, TADA2A, ARMC6, DMWD, CLCN5, SPIRE2, ATXN7L3, TBC1D25, AP5S1, PAFAH1B3, TP53RK, MBD2, TRAPPC2, CABLES2, BCAS4, ZFP64, NOG, MARK4, PCDH19, GLYR1, JPT1, BTBD2, PARVB, PDCD2L, DNMT3B, PCBP3, CLIP3, ARHGAP28, GPRASP3, HLF, TLCD3B, UNC119, UBE2L3, ZNF57, SLC12A5, ZNF91, ST13, SLX9, MMD, DEDD2, NKPD1, ZCCHC12, TTI1, FBXO27, FANCA, SPPL2C, SLC66A2, MAP3K14, CCT8, NDRG3, TNFRSF13C, STMN3, SLC2A11, IDS, CELF5, FKRP, CHRNA4, APC2, ZC3H12B, CPNE7, ELAVL3, SLC5A3, TASP1, MBTPS2, FAM110A, FLRT3, EPS8L1, PRPS2, ACTR5, EIF4ENIF1, GGT7, UBQLN2, CACNA1I, MAGED1, KCNJ12, AKAP10, PPP2R1A, DRICH1, HOMER3, SPIN2B, NAPA, MATK, NMRK2, ARMCX2, CTSA, PLPPR3, MTMR4, RBFOX3
Column: elife-70779-fig8-data2.xlsx-Raw_enrichment_results-Unnamed_2000
Caption: of the adjusted p-value of each term. See also Figure 8—source data 1 and **Figure 8—source data 2**  Enrichment results of the genes in the consensus module (colored ‘turquoise’)

Genes (87): NAGPA, PIM2, GID8, TRAPPC2, USP22, NOS2, TCF25, SUGP2, SPIN3, GLRA2, CDH22, TSHZ2, TBC1D16, SPATA2L, ZFR2, AZU1, ZNF675, PPM1E, PLK5, DSN1, ZNF653, SMIM45, PTPRM, RBFA, ZNF526, GGA3, KCNE2, MYPOP, MMD, RTL6, PTCHD1, ADSL, NUDT10, NOG, PRR19, GSS, ZNF610, TRMT2B, MAPK3, ZSWIM9, ERCC2, PGRMC1, PCSK2, RSPO4, PPP1R12C, YPEL1, AP3D1, CRHR1, SLC2A11, ADNP, AR, TIAM1, RANGAP1, SPIRE2, NPAS1, ADARB1, FAM156A, SLC25A42, SLC32A1, NDUFAF5, ZNF529, SULF2, NECAB3, RUNDC3A, TMEM185A, SACK1D, COL6A1, LRRC37A, FZR1, LRFN1, PANK2, DUSP14, DNAJC5, EEF2, KCNQ2, ZNF181, PISD, CBX8, CABIN1, EXOC3L2, PIGS, FAAH2, SLC12A5, ZNF77, RAB27B, DGKE, BEX1
Column: elife-70779-fig8-data2.xlsx-Raw_enrichment_results-Unnamed_2001
Caption: of the adjusted p-value of each term. See also Figure 8—source data 1 and **Figure 8—source data 2**  Enrichment results of the genes in the consensus module (colored ‘turquoise’)

Genes (88): ZNF48, EEF1A2, WDR7, BEX5, TMEM74B, PJA1, ZNF382, SYT5, SGSH, FAM171A2, TCEAL1, MAP1LC3A, MC1R, ARMC6, TMEM145, GLRA2, NUDT11, ALG1, SPATC1L, BORCS8, ZNF528, CD99L2, ATCAY, SPPL2C, ALDOC, NOG, TIMM50, NUP50, HUNK, DGKE, ZNF681, CHRNA4, JSRP1, MFSD12, ST13, LRRC37A2, GRIPAP1, GRB2, ADORA2A, MED16, RAB12, PPP1R16B, TRIM37, STEEP1, BFSP1, DEPDC5, TMEM35A, NLK, MMP24OS, TLE6, ZC3H7B, TP53RK, CABIN1, AMER1, ACOT9, POLR1G, CYP24A1, AKAP1, BBC3, BLCAP, SIM2, RNF24, MOCS3, TMEM143, TCF25, ZNF512B, GSK3A, TCF20, NOVA2, KCNB1, ZBTB7A, MARK4, AP1S2, GPR179, ADNP2, REXO1, PCBP3, CDH22, MACROD2, TOP1, KCNJ12, PPM1F, ECSIT, CBX4, SPIN2B, ZNF30, TSPYL2, FANCA
Column: elife-70779-fig8-data2.xlsx-Raw_enrichment_results-Unnamed_2002
Caption: of the adjusted p-value of each term. See also Figure 8—source data 1 and **Figure 8—source data 2**  Enrichment results of the genes in the consensus module (colored ‘turquoise’)

Genes (88): NOS2, RANGAP1, FGD1, DOK5, ADORA2A, MEIS3, ZXDB, NNAT, PNMA8B, PCSK2, EIF2S3, SMG8, TBC1D16, CREB3L3, MEIOC, PTGIS, PTPRT, NCAN, PCNT, LINGO3, POLR3F, HLCS, GSS, BRSK1, R3HDM4, EEF1A2, ADRA1D, ARMCX5, ZNF28, LRRC37A, EPX, DGKE, YWHAH, ZNF441, COL6A1, SLC25A42, SAMD10, MIS18A, PIP5K1C, CIC, SELENOV, GSPT2, TIMM8A, KCNG1, NKRF, ZNF689, NALF2, ST8SIA3, EVPL, RBFOX1, SPIRE2, ERCC2, SLC26A11, SHC2, FAM222B, ZNF280B, AP1S2, TUBB3, RAB9B, RBBP7, PRRG3, SOCS7, AKAP1, KLF16, MC1R, UPB1, ARL17A, RRP7A, FOSB, TEF, STMN3, TLE5, MTCL1, SULF2, MEGF8, SIRAL2, TOP1, C20orf202, FXYD7, KCNB1, MAGIX, NMRK2, ZC4H2, MMP24, VMA12, ZNF726, ZNF567, SYNGR4
Column: elife-70779-fig8-data2.xlsx-Raw_enrichment_results-Unnamed_2003
Caption: of the adjusted p-value of each term. See also Figure 8—source data 1 and **Figure 8—source data 2**  Enrichment results of the genes in the consensus module (colored ‘turquoise’)

Genes (87): L3MBTL1, REPS2, RTN2, LRRC37A2, URB1, EEF2, EPOP, VSTM2L, SYP, BFSP1, PACSIN2, AMER1, PRNP, DYRK1A, DEF8, FLOT2, FTCD, ENDOV, TSPOAP1, PDK3, NSF, TCEA2, IL11, SARM1, PAFAH1B3, SLC8A2, KCNB1, GRIN2D, BORCS8, CSDC2, CALM3, ATP9A, IL17RA, ZCCHC18, GABRQ, DBF4B, CFAP119, KISS1R, UPF3B, TCF25, MMP24, NLK, NEDD4L, EID2B, ZNF468, AKAP1, UQCC1, MADCAM1, CBLN4, HAPLN4, DNAJC5, MAGED2, GTSE1, VSTM2B, TUBB3, UPB1, SLC24A3, GNA11, PTPRT, SNPH, RALBP1, PTGIS, B4GALT5, GPRASP3, RSPH14, GALR2, MATK, CNFN, RFPL2, DMKN, ZC3H7B, GDPD1, ZNF69, GNG7, SGSM1, METTL22, AR, POLR1G, RBBP7, GLA, SGSH, MAGED1, ZNF829, MTMR4, ZMYM3, CSNK1G2, ANKRD24
Column: elife-70779-fig8-data2.xlsx-Raw_enrichment_results-Unnamed_2004
Caption: of the adjusted p-value of each term. See also Figure 8—source data 1 and **Figure 8—source data 2**  Enrichment results of the genes in the consensus module (colored ‘turquoise’)

Genes (85): RAI2, SYNJ1, DYRK1B, SIRPA, POLR3F, DHRS13, RADX, TMEM121B, NCAN, DEF8, UBE2S, LANCL3, ZFP64, TEF, SYN3, NHS, TBC1D22A, AURKA, ZNF512B, TMEM97, VAPA, ZFR2, UQCC1, CDS2, MTMR4, ZNF845, NAA20, CELF5, GRK3, PIP4K2B, GNAZ, PTGIS, BTBD2, EPX, DESI1, GRP, BCAS4, C1GALT1C1, SPATC1L, DIRAS1, TTLL1, PRR19, RTN2, POLR2E, C19orf12, WNT3, TTI1, DACT3, ASB12, ZNF878, ABAT, SHD, ARMCX1, OPRL1, PHLDB3, SPAG4, SLC26A11, ARL17A, PROSER3, ZNF875, TM6SF2, TTPAL, PPM1E, NSDHL, CACNA1F, ADAM11, PJA1, SRSF6, HCN2, YPEL2, USP51, TCEAL1, KPTN, FBXL19, B4GALT5, MAGED4B, NPTX1, OPA3, ZBTB7A, KCNJ6, RNF157, CYTH2, MC1R, NHSL2, SGSM1
Column: elife-70779-fig8-data2.xlsx-Raw_enrichment_results-Unnamed_2005
Caption: of the adjusted p-value of each term. See also Figure 8—source data 1 and **Figure 8—source data 2**  Enrichment results of the genes in the consensus module (colored ‘turquoise’)

Genes (84): SREBF2, NSF, UBQLN2, SCML2, CBARP, ENDOV, CFAP61, NALF2, IGSF5, SERINC3, DBNDD1, LASP1, LARGE1, CSDC2, TSPOAP1, RPRML, HAPLN4, SEC23B, GRIA3, LMTK3, MPND, CCNE1, FZR1, GRK3, PPM1E, PNMA3, VMA12, TRIM37, QPCTL, DYNLT3, PDYN, ZNF563, NPHS1, EFTUD2, SAMD10, ZNF575, ZNF569, MYADM, BCR, ZNF541, TMEM145, RTL5, PRPSAP1, ADNP, ARMCX3, TMEM186, RBM12, SLC32A1, RPTOR, ZNF546, FAM156A, RAI2, SEZ6, ZNF628, STX1B, L3MBTL1, STRN4, TAFA5, TBC1D8B, UNC119, DOK5, CSTF1, ZC4H2, NAPG, PPP1R3F, DNAJC28, DHX40, ATCAY, MC4R, SPAG4, PEX26, AP3D1, YJEFN3, PCNT, CHGB, POLRMT, THOP1, SEZ6L, ZNF331, LOC102724200, TUBB3, CREB3L3, MCAT, SPATA2
Column: elife-70779-fig8-data2.xlsx-Raw_enrichment_results-Unnamed_2006
Caption: of the adjusted p-value of each term. See also Figure 8—source data 1 and **Figure 8—source data 2**  Enrichment results of the genes in the consensus module (colored ‘turquoise’)

Genes (87): SCML2, DMWD, TTLL12, LASP1NB, CDKL5, FGF22, VPREB3, KPNB1, PRPS1, CLTC, ZNF554, FGD1, DESI1, ZNF668, XIAP, DLG3, DOC2B, ASPHD2, TCEA2, SULT2B1, AR, TOM1, IL17RA, STK35, CITED1, MYADM, PNMA6A, EFNA2, BAIAP2, UBE2O, TNFRSF13C, TRIM37, NMT1, GNAL, JSRP1, GIT1, TOX2, PIGS, BCAS4, SLC5A3, LOC102724594, NPTX1, ARMCX2, RBM12, USP27X, SLC24A3, KCNK15, KIRREL2, CCDC106, RNF152, PHF20, DEF8, NMRK2, PMM2, UBXN6, TRMT6, ZNF570, WNT3, ANKRD24, CILP2, TSHZ3, RNF43, ZNF780B, TUBA8, ZSWIM9, RAB9B, FKRP, MN1, XRCC1, DBNDD1, SLC37A1, FAM209B, DHPS, ACTR5, MEGF8, INSM1, TM6SF2, MFSD12, SMG8, PRKCG, CBLN4, ALG12, ATP6AP2, KCNG1, SPIN3, MOCS3, SARM1
Column: elife-70779-fig8-data2.xlsx-Raw_enrichment_results-Unnamed_2007
Caption: of the adjusted p-value of each term. See also Figure 8—source data 1 and **Figure 8—source data 2**  Enrichment results of the genes in the consensus module (colored ‘turquoise’)

Genes (86): CASK, EPN1, SMG8, TMEM121B, LYPD5, GDAP1L1, ZCCHC18, PALM, SPIN2B, PNMA6F, ALDOC, MYPOP, APC2, RASD2, PITPNB, NPAS1, TMC2, LINGO3, PPP1R16B, ATP9A, PTRH2, OPRL1, KCNG1, CORO6, PIP5K1C, PMEPA1, RELCH, CHMP1B, TMEM143, RIMS4, ANKRD27, PRKCG, PBX4, NAPB, CACNG8, PPEF1, CYGB, MEI1, SPHK2, CNFN, SEMA6B, CDKL5, PLXDC1, AURKA, RPRML, DOC2B, NAA20, GDPD1, SLC2A11, PABPC1L2B, ADNP, NONO, PHF20, TMEM191B, USP7, ZNF540, PKNOX1, MTMR4, HPS4, LRRN4, NUDT10, SHD, ZNF780A, SLC6A4, DCAF12L2, TBKBP1, MPPED1, FBXW9, SEPTIN3, CHAF1B, RPTOR, ACBD4, ZNF57, EEF2, RPH3AL, NALF2, TSC22D3, MOV10L1, EPB41L1, LRFN3, TRO, PVALEF, PRSS8, RBM11, YJEFN3, UNC119
Column: elife-70779-fig8-data2.xlsx-Raw_enrichment_results-Unnamed_2008
Caption: of the adjusted p-value of each term. See also Figure 8—source data 1 and **Figure 8—source data 2**  Enrichment results of the genes in the consensus module (colored ‘turquoise’)

Genes (90): BAIAP2, GDPD1, TCF20, FAM222B, FAAH2, ZNF77, SYNDIG1, PANX2, ZNF667, MXRA7, SIPA1L3, PPP5C, CACNB1, SYNGR4, SULT4A1, EPB41L1, MATK, TNFRSF11A, TDRD12, LIAT1, MAP3K10, MOCS3, PHLDB3, FSD1, ZNF93, RADX, ZFP92, XBP1, HAPSTR1, MPPE1, RPH3AL, BMP2, CABIN1, DLG3, FSCN2, DBP, ATP9A, NF1, SLC6A4, ZFP64, LOC102724200, RS1, MRPL10, PPM1E, MN1, FITM2, ZNF222, BEX5, PLK5, RBFOX2, ACSL4, DLGAP4, CSTF1, NRIP1, MBOAT7, PABPC1L2A, SREBF2, CFAP61, TIPE1, PIGS, TMPRSS9, YWHAB, TNPO2, CILP2, ZBTB7A, PEX26, PRSS36, U2AF1, SLC9A7, HEXIM1, CACNG7, KPNB1, SIM2, SACK1D, MISP, RAB22A, DGCR6, NOP56, PDHA1, MAGEH1, NUDT11, LOC102724594, IGFL4, RTL5, SYNE4, CA4, BBC3, YPEL2, SMARCA1, DBNDD1
Column: elife-70779-fig8-data2.xlsx-Raw_enrichment_results-Unnamed_2009
Caption: of the adjusted p-value of each term. See also Figure 8—source data 1 and **Figure 8—source data 2**  Enrichment results of the genes in the consensus module (colored ‘turquoise’)

Genes (89): YPEL2, NDRG3, LIAT1, CDH7, DGCR2, ATP2B3, TOP1, RBM11, PLPPR3, RRP1B, ZNF682, REXO1, DENND6B, PITPNB, MPND, RRP7A, TNFRSF13C, TTPAL, AFG3L2, ZNF223, ALKBH6, PNPLA5, ZNF575, RTL9, DOC2B, PNMA8A, FAAP24, GRIN2D, ZMYM3, CDK16, TMSB15A, VPS53, ANKRD24, ALDOC, RTBDN, STAC2, RAB22A, KCNG1, TRIM72, ZFR2, HEXIM2, TTC9B, LRRC37B, GRIN2A, TLE6, FOXRED2, CYP24A1, PVALEF, ENTPD6, ARHGDIA, MEIS3, PLCB1, GSPT2, RNF128, CACNG8, ZFP64, CITED1, TBKBP1, NF1, PBX4, SH3KBP1, PNMA8C, INSM1, PTPRA, DSN1, TINCR, FLOT2, USP51, CA11, SP6, ZFP28, HLCS, ADORA2A, LILRB5, SLC25A14, TOMM34, GNG7, USP25, JMJD6, PDHA1, VAPB, APPBP2, ZXDB, DHX40, CHIC1, TRIM37, DPF1, RASL10A, TUBA8
Column: elife-70779-fig8-data2.xlsx-Raw_enrichment_results-Unnamed_2010
Caption: of the adjusted p-value of each term. See also Figure 8—source data 1 and **Figure 8—source data 2**  Enrichment results of the genes in the consensus module (colored ‘turquoise’)

Genes (88): KCNJ14, SPINT2, MBOAT7, PABPC1L2B, DYRK1A, PDXK, RHOT1, NONO, RPH3AL, FMNL1, TLE5, DHRS13, ZNF470, PYGB, MAFG, VPS53, SERINC3, GDPD1, UPB1, ZNF235, PACSIN2, DOK5, SMIM45, NEFH, MFSD11, DIRAS1, STK26, ATCAY, SP6, PNMA8A, ATP9A, GNRH2, CLTC, CACNG2, DSN1, PNPO, TMX3, SYNDIG1, SHANK3, SRC, PNCK, KLF16, AZU1, FBXL20, PNPLA3, PAK3, FUT1, TBC1D8B, BCAS3, XRCC1, SLC16A2, SEPTIN5, PNMA8B, MAP7D2, SLC8A2, CLIP3, ARHGEF9, SHD, ZNF626, KCNS1, FAM222B, CCNP, GPRASP1, SH3KBP1, NRIP1, MAST1, DHX40, GNAS, UBXN6, LRRC37B, ATF7IP2, PLCB4, CHODL, CYP24A1, ZNF14, PYDC1, MAGED1, PTPRT, XBP1, LENG9, GEMIN4, USP11, TMEM191B, SPIN3, FSCN2, SAFB, CEP76, WDR88
Column: elife-70779-fig8-data2.xlsx-Raw_enrichment_results-Unnamed_2011
Caption: of the adjusted p-value of each term. See also Figure 8—source data 1 and **Figure 8—source data 2**  Enrichment results of the genes in the consensus module (colored ‘turquoise’)

Genes (89): TRPC5, IRGQ, PRPS1, NEUROD2, TTLL1, SGSM1, CATSPERG, GATD3, ZNF66, MED16, CHODL, THOP1, PKIG, MYADML2, SYS1, GEMIN4, MAP3K14, GPRASP2, KCNJ6, PLD3, AMER1, PAK5, SAMM50, TULP2, NHSL2, ZNF843, PTRH2, RHBDL3, NMRK2, PRR15L, ARHGDIA, THOC5, PABPC1L2A, CYTH2, PNMA8B, MGAT5B, ZNF382, BLCAP, DOK6, DGCR6, CLTC, HSD11B1L, PDZD4, GNA11, EDN3, SEZ6, KPTN, SRSF6, RLIM, LRP3, METTL2A, RHOT1, NCAM2, USP25, PVALB, NLRP2, SMIM17, HS6ST2, ZNF41, GNB1L, APMAP, CALM3, SEH1L, FLOT2, KREMEN1, CBLN4, PNPO, FARSA, SPIN2B, AVP, SRC, TIPE1, TEKT5, GINS1, SEPTIN3, ZFP64, MAP7D2, ZNF93, ACR, DOK5, YPEL2, LILRB5, CSNK1G2, FSD1, ZNF233, MAGED4B, GLOD4, LIAT1, RPS6KA3
Column: elife-70779-fig8-data2.xlsx-Raw_enrichment_results-Unnamed_2012
Caption: of the adjusted p-value of each term. See also Figure 8—source data 1 and **Figure 8—source data 2**  Enrichment results of the genes in the consensus module (colored ‘turquoise’)

Genes (88): DHX40, ZNF567, ZNF682, PCP4, GPRASP3, UBOX5, SYN1, CD226, DACT3, SLC16A2, ACOT8, KISS1R, TSC22D3, ZDHHC15, CALR, BTBD2, PGAP3, PLCXD1, PTRH2, MAFG, TOX2, GRK3, LONP1, CBLN4, CNKSR2, TINCR, APP, HIPK4, PEG3, MCAT, FAM156A, CHODL, ZNF554, KCTD17, NNAT, GPC3, MPND, GIT1, CRHR1, ZNF430, KCNN4, LSM14B, ZC4H2, C17orf75, ZNF285, ANKEF1, LMTK3, PRR15L, RAE1, TLK2, RTL10, RTL5, CA4, RNMT, L1CAM, GPI, CELF5, TVP23A, ZXDB, NOTUM, DHRS13, TK1, PARVB, NIPSNAP1, MRM3, DOK5, RHBDL3, TCF20, LENG9, DHDH, SLC5A2, RASL10A, EIF1AX, NANP, RIMS4, AIRE, DGCR2, GP6, GLOD4, NFE2L1, IL13RA2, NAPA, EEF2, CALM3, VPS53, ENTPD6, NCAM2, GGN
Column: elife-70779-fig8-data2.xlsx-Raw_enrichment_results-Unnamed_2013
Caption: of the adjusted p-value of each term. See also Figure 8—source data 1 and **Figure 8—source data 2**  Enrichment results of the genes in the consensus module (colored ‘turquoise’)

Genes (88): PABPC1L2B, CLEC16A, SNAP25, STRN4, NCAM2, UBE2Z, ZNF229, RTTN, ZC3H12B, DACT3, ZNF304, KLHL13, CLTC, BEX1, KLHL34, AP3D1, RDH13, ZNF222, SPTBN4, SULT2B1, PRDM15, FASTKD5, SPPL2C, C17orf75, SPRED3, ZNF519, TSPYL2, ZSWIM3, APPBP2, RAD23A, TTLL12, ZNF556, TANC2, RLIM, MYADML2, ELK1, ZBTB7A, MLLT1, FZR1, ADAMTS5, ZNF829, TIMM22, CBLN4, MRM3, CORO6, MAGEE2, ZNF626, ARVCF, RAB22A, ZNF181, UBXN6, NF2, ASMTL, RRP7A, PGS1, GDAP1L1, ATP6AP1, VSTM2L, YWHAB, SAFB, PSMD3, CNKSR2, RTL6, ACSL4, POLR2E, AMER1, APP, NFE2L1, RUSF1, AP1B1, SEZ6, LHB, MCTS2, PSMD11, ZSWIM9, HPRT1, NLRP2, CA4, TMPRSS6, AURKA, SS18L1, ZNF493, CFAP410, CLTCL1, RAC3, SEZ6L, PYGB, GEMIN4
Column: elife-70779-fig8-data2.xlsx-Raw_enrichment_results-Unnamed_2014
Caption: of the adjusted p-value of each term. See also Figure 8—source data 1 and **Figure 8—source data 2**  Enrichment results of the genes in the consensus module (colored ‘turquoise’)

Genes (87): DUS1L, FKRP, CSTF1, MAGEE1, NEXMIF, TTI1, SEPTIN5, CTSA, PAK3, APP, KLHL34, HSD11B1L, GDI1, STRN4, GIT1, WDR44, TPX2, VAPB, NOTUM, CBARP, SPHK2, CDK5R1, PABIR2, CYB561, AURKA, TIMP2, FITM2, RMI2, IQSEC2, NACC1, RYR1, APPBP2, BTBD3, EPS8L1, MPPED1, ZC4H2, TCEAL1, NUP50, TANGO2, RDH13, PACSIN2, LIN7B, ANKRD24, TIMM22, ZNF30, PTRH2, CABP7, ZNF585A, JSRP1, NETO1, ABR, BCAS3, MAPT, SLC37A1, EFCAB5, ZNF772, SSTR3, NEFH, ESCO1, HEMK2, KRABD5, PHOSPHO1, ZNF223, MFSD12, TMEM143, PTCHD1, ZNF66, TOMM34, ZNF630, SEMA6B, ZNF57, TRPM2, GINS1, ZNF180, LTBP4, PSMD11, VSTM2B, LZTS3, ADAMTS5, MSL1, PABPC1L2A, ARSL, UBE2Z, AR, PSPN, ASPHD2, HRH3
Column: elife-70779-fig8-data2.xlsx-Raw_enrichment_results-Unnamed_2015
Caption: of the adjusted p-value of each term. See also Figure 8—source data 1 and **Figure 8—source data 2**  Enrichment results of the genes in the consensus module (colored ‘turquoise’)

Genes (87): ARHGAP35, NXPH3, GID8, PIP5K1C, FXYD7, PKNOX1, C19orf73, SYNGR4, TIPE1, ZCCHC12, FGD1, DBP, FASN, PHOSPHO1, PPP1R12C, CORO6, RAE1, GNB1L, SNN, TRPC5, SULT4A1, DDRGK1, PVR, ZNF875, ZNF430, ZNF77, RWDD2B, ZNF416, EFNA2, LINGO3, GNAS, TTLL1, LONP1, CCDC157, RTL8B, IER2, SYS1, RAC3, SIRAL2, SLC32A1, MCTS2, CABLES2, ARSF, BCAS3, ZNF335, CDK5R1, ELFN2, ASIC2, ZNF407, HNRNPL, ZNF267, FKRP, EPS8L1, CCDC188, ACE, XKR7, NF1, ABR, TTPAL, CANT1, CHIC1, THOC5, DLG3, RAPGEFL1, ZDHHC15, METTL2A, ARL17A, TASP1, HPS4, HEMK2, FTSJ1, ACOT9, CA4, ZNF285, AR, SLC25A41, ADAMTS5, SHD, C19orf12, SUMO3, PTCHD1, SLC35D4, NUMBL, CSTF1, ATRX, CRK, UBL4A
Column: elife-70779-fig8-data2.xlsx-Raw_enrichment_results-Unnamed_2016
Caption: of the adjusted p-value of each term. See also Figure 8—source data 1 and **Figure 8—source data 2**  Enrichment results of the genes in the consensus module (colored ‘turquoise’)

Genes (89): TOMM40, PMEPA1, PIGT, MAGED2, RTL10, CCNE1, TPX2, RWDD2B, MN1, CRK, ZMYM3, TINCR, STS, ZNF569, TP53TG3D, GNG7, KCNH6, DMKN, TLK2, DUS1L, CA11, ACTR5, MLLT1, SLC43A2, RAE1, LRRC37B, RTN4R, NIPSNAP1, SEC14L4, CACNA1A, PPP1R12C, MCAT, FBXO27, NSF, PNPLA5, PPP1R16B, APPBP2, PWWP3A, EIF2S3, PKIG, RAB9B, NPAS1, RMC1, SLC16A2, SLC25A23, PJA1, ZNF714, G6PD, CHRNA4, ZIK1, GRIN2D, WIPF2, SYT5, DNAAF9, ACOT9, GTSE1, TM9SF4, U2AF1, MAGEE2, HTR2C, SLC6A4, MATK, CDH22, GRIK1, CSNK1D, TMEM132E, RTL8C, PPFIA3, NDUFAF5, SLX9, NXPH3, HEMK2, GALR1, TXNDC11, ZNF180, METTL2A, EDN3, GID8, STEEP1, FSD1, TLE6, BBC3, EGLN2, RBFOX3, PDXP, EBP, SPOP, PGK1, ASIC2
Column: elife-70779-fig8-data2.xlsx-Raw_enrichment_results-Unnamed_2017
Caption: of the adjusted p-value of each term. See also Figure 8—source data 1 and **Figure 8—source data 2**  Enrichment results of the genes in the consensus module (colored ‘turquoise’)

Genes (88): PVR, SHROOM2, TMEM132E, FLRT3, KCNJ14, TBC1D25, TTLL12, NEXMIF, DIRAS1, PSPN, PDK3, CLPTM1, SLC43A2, NONO, CDC6, CCDC47, KIF3B, FOXK2, TIAM1, ZC3H7A, CYP2A7, ANKRD29, ZNF570, PROSER3, WFDC2, ZNF74, ATRN, CBX8, APC2, RAB22A, NF1, ATRX, MEIS3, RRP1B, SYT5, HDX, CCT8, CYB561, VPS35, TOP1, MPND, BBC3, KCNQ2, FAM117A, EIF2S3, ARVCF, KLHL13, WNT3, SPOP, ZSWIM4, RILP, BCAS3, SEC14L6, NALF2, ZNF830, PITPNB, PPP6R1, NF2, FUT1, CRB3, SAFB, ZFR2, GCAT, PPP1R16B, XKR7, PNPLA3, RHOT1, TLK2, NKRF, LRFN1, ZCCHC18, MAGEH1, ZNF91, KCNG2, KCNK15, CHRNA4, SLC17A7, LSM14B, ADARB1, TLE5, ZNF134, FASN, SMIM10L2B, TP53RK, TSHZ3, IKBKG, GRIK1, CERK
Column: elife-70779-fig8-data2.xlsx-Raw_enrichment_results-Unnamed_2018
Caption: of the adjusted p-value of each term. See also Figure 8—source data 1 and **Figure 8—source data 2**  Enrichment results of the genes in the consensus module (colored ‘turquoise’)

Genes (88): IL11, RILP, TOMM40, SS18L1, SACK1D, RHBDL3, SELENOV, UBXN6, ADISSP, CYTH2, PDXK, XBP1, GNA11, PTPRT, PCSK2, KAT7, PALM3, ZDHHC15, ZNF540, FAM117A, MPPED1, PGK1, APOOL, CITED1, LRRC37B, PCBP3, GALR3, SLC8A2, HUNK, ATCAY, TUBB4A, RPRML, ACE, PDK3, TULP2, SLC66A2, BRSK1, STMN3, C20orf203, NPHS1, TAB3, CYB561, TBC1D22A, PLK5, DLG3, LIG3, SULF2, WDR13, SLC25A41, TIAM1, CABP7, DNMT3B, GRIK1, RPA1, HSD11B1L, RAB40B, USP51, B9D2, ZNF675, SCARF2, DKC1, ANKRD27, TTC39C, SMIM10L2A, CSNK1D, WDR44, ORC6, SLC35E4, ZNF830, CLCN4, KCNQ2, THOP1, PRMT1, CBX4, MEIS3, ZNF154, TLK2, VAPB, GH1, SAMM50, ACOT8, SEPTIN6, RTN4R, KRT222, RSL1D1, RIMS4, FRMPD3, GEMIN7
Column: elife-70779-fig8-data2.xlsx-Raw_enrichment_results-Unnamed_2019
Caption: of the adjusted p-value of each term. See also Figure 8—source data 1 and **Figure 8—source data 2**  Enrichment results of the genes in the consensus module (colored ‘turquoise’)

Genes (86): HDIP1, PABPC1L2B, LONP1, CPT1C, YWHAB, FOXK2, ZNF74, UPF3B, KIRREL2, TDRD12, KAT7, COL6A1, ZCCHC12, UBE2S, HCCS, CDC25B, SEC14L4, KCNH6, IL11, GSPT1, UBQLN2, ITGA3, TANC2, RHOT1, SLC9A6, RAD51D, ATP1A3, NHSL2, SULT4A1, ZSWIM3, MPP1, RTN4RL1, CRB3, PARVB, KLHL22, TIAM1, REXO1, XK, CLPTM1, HRH3, CELF5, CABYR, DNMT3B, HUNK, C17orf75, KRT23, TAB3, NKPD1, KPTN, NECAB3, SRSF6, TSC22D3, RPA1, RBFA, MIS18A, GNAS, TAFA5, OSBP2, ZNF671, PIM2, STMN3, LMTK3, DHDH, TNFSF9, ZNF711, MAGEE1, EID2B, ACE, ZNF554, NMRK2, ANKRD54, GATD3, KREMEN1, BFSP1, PRKACA, TOP1, SEMA6B, RPS6KA6, KCNB1, SCN4A, ZNF681, TBCD, KPNB1, TBC1D16, ZNF512B, LIG3
Column: elife-70779-fig8-data2.xlsx-Raw_enrichment_results-Unnamed_2020
Caption: of the adjusted p-value of each term. See also Figure 8—source data 1 and **Figure 8—source data 2**  Enrichment results of the genes in the consensus module (colored ‘turquoise’)

Genes (87): PI4KA, RAB40B, RASL10A, CTSA, LHB, KRT17, ACSL4, PSMD11, DYNLT3, SHISA9, TUBB4A, SRSF6, PTGIS, TBKBP1, SAMD10, RTL5, ZNF521, MIS18A, LRFN3, ZNF556, EEF2, AIRE, TOMM34, EDN3, CYB561, PGK1, NECAB3, GRIPAP1, UBE2S, SEPTIN6, DPH1, MLLT1, INPP5J, ITGA3, SHISAL1, OSBP2, PABPC1L2A, SCARF2, ADGRL1, CAMSAP3, RAD51D, L3MBTL1, GRIK5, PPP1R37, SIPA1L3, FAAP24, ALG12, EIF3L, AP2A1, NETO2, FZR1, HUNK, KAT14, SPATC1L, ZNF726, RHBDL3, CCDC47, AP5S1, ZNF587B, MSL3, RTN4RL1, DNAJC5, BRCC3, CLUL1, SULT2B1, SGSH, TIPE1, DYRK1B, LRRC37A3, ADNP2, NLE1, CHM, NAPA, MAP1LC3A, KLF16, BLOC1S3, ZNF628, ZNF711, PDK2, URB1, LANCL3, PNPLA5, FGF13, ZXDB, KCNH6, CABLES2, RNF113A
Column: elife-70779-fig8-data2.xlsx-Raw_enrichment_results-Unnamed_2021
Caption: of the adjusted p-value of each term. See also Figure 8—source data 1 and **Figure 8—source data 2**  Enrichment results of the genes in the consensus module (colored ‘turquoise’)

Genes (85): XK, CSNK1G2, KLHL22, RGS9, EXOC3L2, SLC16A8, GID8, PSPN, TOX2, MRPL10, NLE1, GGT7, ZNF574, ZNF541, ATP6AP2, ZNF628, SPATA2, ACE, NAP1L2, ZBTB7A, GH1, WDR45, ADCYAP1, ZNF57, CCDC47, PCNT, PANK2, MRTFB, PDK2, AP2B1, SAMD14, SPHK2, LSM14B, SYNE4, SYS1, C1GALT1C1, TINCR, APOOL, MAP1LC3A, MFSD12, NEFH, DPH1, RTL9, L3MBTL1, SLC26A11, TNFSF9, POLR3F, PSMC4, UPF3B, CITED1, PNPLA3, ATF5, TBCD, HAP1, CDK5R1, C2CD4C, SYNJ1, NKPD1, CLEC4G, TMLHE, TCEA2, URB1, EIF4ENIF1, CFAP410, MOV10L1, AKAP8, CCDC106, DPF1, VSTM2B, SLC12A5, FRMPD4, NAP1L3, ZNF814, SGSM2, C19orf73, C17orf75, TAF4B, SLITRK4, INPP5J, ITFG1, RTL6, ARHGEF9, SNAP29, GPATCH1, ZNF512B
Column: elife-70779-fig8-data2.xlsx-Raw_enrichment_results-Unnamed_2022
Caption: of the adjusted p-value of each term. See also Figure 8—source data 1 and **Figure 8—source data 2**  Enrichment results of the genes in the consensus module (colored ‘turquoise’)

Genes (84): SPINT2, QTGAL, PSMD11, KLHL10, PISD, PANX2, SYNJ1, CASK, PAK3, NUP50, CHRNA4, CHM, SS18L1, PIP5K1C, WIZ, KCNH6, OPRL1, ENDOV, PHKB, BTBD2, CCDC106, PARN, BLOC1S3, CDH22, WDR88, RASL10B, MNT, DEDD2, AP2B1, GH1, PI4KA, DBP, DRG1, CREB3L3, IL17RA, SLC25A23, TOX2, ZNF546, DLGAP1, XIAP, RNF113A, SPRY3, KCTD1, ZNF473, ALKBH6, ZNF77, SHC2, SAMD14, ADNP, ZSWIM9, SCN4A, CACNG5, CHIC1, PPFIA3, AMER1, DYNLT3, SAFB, MAGIX, THOC5, MCOLN1, MARK4, RNF24, RBBP9, GSS, ZSCAN1, SGSM2, EPN1, IFNAR1, PRR36, PRPS2, ASIC2, PPP1R9B, SAMD10, BAIAP2L2, AFF2, SAMM50, SP6, C19orf12, PIGT, GDAP1L1, FAM133A, TRPM2, P2RX6, NAP1L2
Column: elife-70779-fig8-data2.xlsx-Raw_enrichment_results-Unnamed_2023
Caption: of the adjusted p-value of each term. See also Figure 8—source data 1 and **Figure 8—source data 2**  Enrichment results of the genes in the consensus module (colored ‘turquoise’)

Genes (82): MNT, CCDC47, KCNQ2, GART, RASL10B, TMEM121B, ERCC2, LRP3, TGFBR3L, KCNC3, TLE6, DENND6B, CRB3, SULF2, FITM2, CA11, XYLT2, TRAPPC2, PARVB, KCNG1, PPP1R9B, KRABD4, GGNBP2, SUMO3, ACOT8, SLC16A2, MEGF8, MMP24OS, RLIM, DCX, CACNG4, CAMSAP3, TCEA2, DIAPH2, ZSCAN5B, DEPDC5, ZNF780B, SLC7A4, EPN1, EIF4ENIF1, CDH2, TMEM132E, MADCAM1, IDS, ZC4H2, SEC23B, LONP2, TSPAN7, CDK5R1, AP1M1, SIRAL2, NPTX1, EXOC3L2, TJP3, HSD11B1L, SCN4A, DCAF12L2, CATSPERG, NPIPA2, ADCYAP1, ACLY, ZSCAN18, ADRA1D, PAFAH1B1, AKAIN1, SNAP29, CCNE1, TMEM143, LOC102724200, ANKRD24, LRRC37A3, TMEM184B, AP3D1, MMP24, ZNF529, SYP, TMEM255A, SLC17A7, IFNAR1, NF2, PNPO, HRH3
Column: elife-70779-fig8-data2.xlsx-Raw_enrichment_results-Unnamed_2024
Caption: of the adjusted p-value of each term. See also Figure 8—source data 1 and **Figure 8—source data 2**  Enrichment results of the genes in the consensus module (colored ‘turquoise’)

Genes (85): TSHZ3, LONP1, SNAPC2, YWHAH, LOC102724594, PISD, TMEM191C, PCDH19, PAFAH1B1, FUT1, SHD, MARK4, TUBA8, POLR1G, EPN3, MATK, P2RX6, SMARCA1, GGNBP2, GRIA3, EPS15L1, DHRS11, GARIN5A, XYLT2, ZC3H12B, JSRP1, SCAF1, B4GALT6, SLC5A3, PSMD12, GLRA2, ZNF780A, SLX9, UQCC1, LRRC37A3, PRR15L, CACNA1F, GTSE1, ZNF385C, ZNF329, GID8, TUBB4A, OPRL1, ZNF582, PRNP, GPI, CTSA, GH1, HCN2, RGS9, CLEC4G, N4BP1, ATP6AP2, NAA20, USP9Y, EPB41L3, EEF1A2, SERINC3, NUP50, TLE5, TMEM185A, TRPC5, TTPAL, SLC9A7, PPP6R2, LPIN2, GGN, KCNB1, MMP24, CABLES2, RPTOR, ZNF382, ASIC2, ZNF830, NEXMIF, RAP1GAP2, ATP9A, ZSCAN5A, CABP7, SYNGR4, NOMO1, CNFN, DNAJC28, KCNJ4, RLIM
Column: elife-70779-fig8-data2.xlsx-Raw_enrichment_results-Unnamed_2025
Caption: of the adjusted p-value of each term. See also Figure 8—source data 1 and **Figure 8—source data 2**  Enrichment results of the genes in the consensus module (colored ‘turquoise’)

Genes (82): P2RX5, PKIG, CACNG5, ZNF567, GRIN2D, USP11, GNG7, SLC7A4, AKAIN1, NEXMIF, STMN3, PHLDB3, DEPDC5, CTXN1, PDCD2L, MAP3K10, POLRMT, SIRAL2, ADARB1, SLC25A14, NFE2L1, KCNH4, FSD1, MRM1, HSFX1, AP1S2, SLC35E1, DHRS11, SBF1, ANKRD27, PRMT1, LIG3, CHAF1B, BAIAP2, MLLT1, CBLN1, HTR2C, TMEM191B, RNF215, TMEM132E, SLC23A2, ZNF544, ERCC2, GAREM1, FOSB, EPN3, TULP2, DDX3Y, KPNA2, CASK, ZFR2, ASPDH, GID8, SCN4A, XIAP, PDXDC1, RGS9, AR, PPP1R3F, CACNA1G, TNFSF9, JOSD1, ZDHHC15, CERK, CSTF2, RAP1GAP2, RFPL2, TRMT2B, CRNKL1, ZFP64, RBM11, GART, ZNF335, PTPRM, PTGIS, SPAG4, ZNF667, UBE2L3, PRR36, CHRNA4, SPRED3, GNA11
Column: elife-70779-fig8-data2.xlsx-Raw_enrichment_results-Unnamed_2026
Caption: of the adjusted p-value of each term. See also Figure 8—source data 1 and **Figure 8—source data 2**  Enrichment results of the genes in the consensus module (colored ‘turquoise’)

Genes (83): RYR1, MAGEE1, DCAF12L2, CHRNA4, ATP6V0A1, NRIP1, PVALEF, P2RX5, DNAJC5, TGFBR3L, EPB41L3, SLC5A3, SYAP1, MPND, ATCAY, TBC1D22A, DGCR6, KCNQ2, KRABD4, ELAVL1, CELF5, ZSCAN22, B4GALT5, HEATR3, ACACA, TMEM191C, RIMS4, MRM1, KLHL13, TDRD12, CPT1C, PSPN, ZDHHC15, CDS2, ACR, POLR1G, RAB12, FGF22, SIM2, ZNF829, ZNF575, RAD51D, SLC12A5, PCBP3, CACNG4, ZNF41, CYP24A1, PHF20, YPEL1, RRN3, YWHAB, CACNG5, TMEM35A, DHDH, CA10, ARSG, RTN2, GTSE1, ZFP28, MED26, SEC14L4, MCOLN1, CACNA1G, PJA1, CD99L2, RBM12, ASXL3, USP27X, ZNF181, YWHAH, ZNF830, STK26, DIRAS1, TRMT2B, DNAL4, TTC9B, CAMKK1, SYN3, LRRC37A3, UBE2Z, LRRC4B, INSM1, KCNJ14
Column: elife-70779-fig8-data2.xlsx-Raw_enrichment_results-Unnamed_2027
Caption: of the adjusted p-value of each term. See also Figure 8—source data 1 and **Figure 8—source data 2**  Enrichment results of the genes in the consensus module (colored ‘turquoise’)

Genes (85): ADAMTS10, CAPN12, ZNF132, ZNF470, CACNG1, DOP1B, NAPB, CACNG4, PHF20, YWHAB, CAMSAP3, ATP2A3, CLCN5, CERK, NALF2, DRP2, RBBP7, UBE2L3, WDR44, SEC14L6, CAMKK1, SSTR2, MAGEE2, PALM, HLCS, NMRK2, PRRG3, LIG3, CDH22, TAFA5, CYTH2, NPIPA5, ACACA, TOM1L1, TMEM38A, TMEM200C, UBXN6, SLC25A41, CA10, LARGE1, HIPK4, DOK5, COL6A1, NPTXR, LHB, RFPL2, FAAP24, SNAPC2, MAPK1, THOP1, CHAF1B, ZNF30, MTCL1, CHGB, TIMM8A, ATRX, SYN1, TADA2A, PLCXD1, SMARCA1, USP25, COASY, FSCN2, SYT3, TOMM34, FZR1, AP2A1, XRCC1, EPB41L1, ZNF512B, SLC9A7, SPATA2, RGS9, FOSB, ARMCX1, EEF1A2, OPA3, ZNF585A, TOX3, DGCR2, NLE1, NOL4, KCNQ2, HS6ST2, PHOSPHO1
Column: elife-70779-fig8-data2.xlsx-Raw_enrichment_results-Unnamed_2028
Caption: of the adjusted p-value of each term. See also Figure 8—source data 1 and **Figure 8—source data 2**  Enrichment results of the genes in the consensus module (colored ‘turquoise’)

Paper: PMC9005191 (part 139 of 167)
